Paper: PMC6591900
Gene lists read by software from the paper's tables and supplementary files (Rummagene). Names were converted to human gene symbols, whatever the organism studied; row order is not kept.

Column: 13287_2019_1302_MOESM10_ESM.docx-0-Gene
Caption: CD31, APC-conjugated CD34, FITC-conjugated CD45, APC-conjugated CD41a, PE-conjugated CD42b, PE-conjugated CD44 (BD Pharmigen), APC-conjugated CD**10**  Additional information. The details accompanied with the main manuscript including additional figure legends, additional experimental procedures, additional tables, and additional references were listed. (DOCX 38 kb)
Genes (18): ADIPOQ, GATA2, POU5F1, VEGFB, FN1, ENG, SOX2, VEGFA, TBXT, VIM, SOX9, ACAN, NT5E, BGLAP, TACSTD2, RUNX2, NANOG, PAX6

Column: 13287_2019_1302_MOESM10_ESM.docx-1-Gene
Genes (13): GATA1, FLI1, RUNX1, TPO, IL11, NFE2, IL6, KITLG, ZFPM1, EPO, IL9, ITGB3, IL3

Column: 13287_2019_1302_MOESM10_ESM.docx-3-Name
Genes (10): CD9, SOX2, FN1, CD63, GATA2, PAX6, VIM, NANOG, CD81, TACSTD2
